Gene lists read by software from the paper's tables and supplementary files (Rummagene). Names were converted to human gene symbols, whatever the organism studied; row order is not kept.

Genes (5): FLT3LG LIPG GC AR MTR
Column: rbccv-37-01-0001.nxml--Authors_roles_responsibilities
Caption: ARGCPNBSHELMSFLLFL

Paper: PMC8973147
